Source: Rummagene, which extracts columns of genes from supplementary tables. Genes are given as human symbols even where the study used another organism, and not in the table's order.

Genes (7): COL1A1, DYNC2H1, KCTD1, MUSK, PIEZO1, RTTN, TMEM67
Column: nihms867694.nxml--Gene
Caption: Genotype and phenotype data are listed in **Table 4**  Details of variants identified in positive and possible casesCOL1A1KCTD1RTTNMUSKDYNC2H1PIEZO1TMEM67

Paper: PMC5675748
